Paper: PMC8557106
Source: Rummagene, which extracts columns of genes from supplementary tables. Genes are given as human symbols even where the study used another organism, and not in the table's order.

Column: 11356_2021_Article_17180.nxml--Symbol; 11356_2021_Article_17180.nxml--Variables
Caption: model is there is no cointegration. The panel cointegration results are reported in Table **6**  Second-generation panel unit root testLevelInterceptENVOFDIGDPECR&DSILABGCFHC
Genes (6): ERVW-1, GCFC2, LAT2, QPCT, SI, TCN1
